Paper: PMC12174346
Gene lists read by software from the paper's tables and supplementary files (Rummagene). Names were converted to human gene symbols, whatever the organism studied; row order is not kept.

Column: 41467_2025_59888_MOESM4_ESM.xlsx-Figure1D-gene
Genes (104): HLA-DRB5 FABP3 THBS2 ALDH3A1 GSTM5 SLC39A5 SST PNCK OLIG2 NTF4 GSTM2 CYP4F8 TMEM200A EEF1A2 TMEM238L SNTG1 CLCA4 UGT2B15 CAPNS2 GNAT3 LGALS4 AMTN PTPRR MYBPC1 TUBB2B SULT1E1 CTSE MORC1 RAET1L GSTM1 TRPV6 RGS13 VIM HLA-DRA AGR3 CYP1A1 MMP12 EPS8L3 COL4A1 HLA-DOA AGT TPPP3 KRT6A CLMP HMX2 MYT1 LEAP2 EDNRA MAGEA4 FGFBP1 IFITM10 GABRB1 CD74 CREG2 CD36 CPM SCGB3A2 SCN2A HLA-DQB1 GCNT3 ELOVL2 COL3A1 VSIG1 ALDH3B2 CP CST4 C4B GRM6 OLIG1 APOD NUPR1 AXDND1 RARRES1 CRH LUM PAGE2 COL4A2 BMX CA4 PTX3 PAGE2B HEPHL1 CRISP3 SPINK8 GPNMB SLITRK6 APOA2 APBB1IP TNFSF15 ADGRG7 FXYD4 CYP3A7 CAMP HLA-DMB HLA-DQA1 ADGRF5 SDC2 MUCL1 IDUA NNAT CLPSL1 CNTN6 PM20D1 TPPP

Column: 41467_2025_59888_MOESM4_ESM.xlsx-Figure5A-gene
Genes (1992): SMIM13 NR4A1 GRHL3 ATP5F1A SLC44A5 CREBBP PAFAH1B2 PARD6G KANK2 SOCS3 NET1 JMJD1C SNTB1 SACK1B FOXO3 IRF7 MATCAP2 SNRPB MSL2 NFIX COL17A1 TARS1 TAMALIN RABAC1 VSIG10 USPL1 SLC6A6 WDHD1 CPLANE1 SAYSD1 RRP12 EDN1 IARS1 CELSR1 MUC1 NOM1 OLFML2A TOP1 EGLN3 DCAF16 DRC10 TNFAIP3 UBC JRK AHCY UNC119B SPTY2D1 AMD1 RHOBTB1 NFKBIZ SCRIB SDC3 DDX46 ECT2 CSTB MGP TYMS SPTLC2 SPP1 NYNRIN PHPT1 GNA12 ERBIN NAV1 RNF128 SLC7A1 CDKN1C FLOT1 CITED4 CADM1 CHL1 ABCC1 PIK3CG EHD3 ARPP19 RAPGEFL1 GDF15 NAA10 LAMA4 FBXO21 CYP2J2 C3orf38 RFC1 HSPB8 CCND2 EPS8 SIVA1 CTSS YIF1A KIT BCCIP MMP7 SOX4 FLRT3 STARD10 STAU1 CNN3 AUTS2 CDCA7L SNX31 RPL7L1 GLTP CWC15 APEX1 RAPGEF1 SERPINB5 MEX3D UFC1 TMEM129 TRIM31 NIPAL1 SETX BCAT2 CRCP FAM107B DCP2 BAG3 SLC7A2 GOLGA2 PPIE ANKRD65 PSMD5 RPLP2 PRUNE2 RRP7A HSPA1B SNN PCF11 DLG3 COXFA4 RBMS1 ATP2C2 ATF7IP PVR KRT7 MRPL21 NFE2L1 VAC14 HLA-DMA DENND2D MYO1E COXFA4L2 DHX16 RIPK1 ARFGAP3 GRK2 CTSH ITGB1 IL6ST CHMP4B CGGBP1 PTMA SUB1 CHML NOP14 ACER2 ZNF350 LAMB1 SENP6 UBB HTATSF1 RANBP1 NUP214 HIF1A F2RL1 PPP2R5D FOXK1 TAOK3 ATP10D SH3BP4 TNS4 TFPI2 ARHGAP35 MKRN2 IRF6 CDK5RAP2 PABPC4 BLCAP CXCL3 AASDHPPT PHACTR2 PAPSS1 SPOCK1 ELF1 PCSK5 ZYX H1-2 EPS8L3 BRPF3 TMBIM6 RAP1GAP RALY UPK1B AGFG1 TPM2 HS6ST2 IFI27 ADCY6 MARK2 PLEKHM2 RNF40 DGKA PLBD1 ALCAM CALM2 LITAF SRD5A3 ZNF592 BAG5 TNIK AKT1 PDE4DIP PTBP2 MX1 CXCL1 CD109 RACK1 NOMO1 PMEPA1 NRP1 HES1 SLC44A2 RTL8B SLC9A4 PTPN13 IRF1 POLE FUS SERPINB1 ALDH7A1 PDE10A ARHGEF3 FNDC3B LDLRAD4 ATXN2 UBXN1 HSD17B2 PTPN14 SHC1 PAQR8 CDC25B PTMS ENAH COL4A1 EDN2 PTPN12 CDK13 P2RX4 STUB1 KHNYN BRCA2 CAPRIN1 IRX3 LGALS8 PPM1N MYBL2 PLEC APBB1IP CA12 PRSS23 SYNE2 TNFRSF10A DENND2B COBL FXYD4 GMPR RPL34 TMEM54 DRAP1 WDR72 GALNT1 PIM3 LSM14B RAD23B NUP155 ECHDC1 ST18 PSME2 CDKN2A HIVEP1 LPIN2 KLF13 MRPL49 E2F3 COL9A2 JUN KIF4A PRKD3 CDK19 SDC4 SPIB OSR2 CD59 DEK SIGLEC15 KRT18 ASXL2 SLC29A1 CTSB MECP2 SLC4A4 LDOC1 PEA15 CPPED1 GSE1 TGS1 USP1 FKBP5 SRSF9 SIPA1L1 ZMAT1 WRNIP1 ZBTB42 ASL KIF13B MET BAD ITPR3 LAMA5 S100A6 CHLSN PABPC1 SUPT5H CIZ1 CHRDL1 SERPINA1 PMM2 ENTPD5 CLOCK RRM1 DHRS7 SLC12A2 PNCK SEMA6A MAP4 BDP1 RHOBTB2 GATM ACADVL ARHGAP29 CGAS MTA3 TMEM208 RRM2 MCM3 GPRC5A MCFD2 MFHAS1 PLIN2 SAT1 MEF2D HMG20B HPGD PEAK1 APP PLA2G2A G3BP2 BUD23 PEBP1 SYCP2 OVGP1 EXOC5 CNPPD1 KRT8 SRP14 NHERF1 RASD2 RBBP4 COMMD3 BIRC3 EIF2AK3 MCUR1 CDK2AP2 DHCR7 ARHGAP23 IGFBP5 SCRN1 RPL13A BAZ1B LRP5 STMN1 DIP2C GPNMB IL1RAP ZNF841 GATA3 CCNE2 PDZRN3 HBEGF ST3GAL5 MRFAP1 UBL3 RIPK4 AKNA CTSV NUP107 VAV1 MAN1A2 HCK KIF2A CDK14 SH3RF1 AIMP2 SERF2 PACSIN2 FSCN1 VPS72 RNASE1 ULK3 UGT1A10 PSMB8 ECE1 INO80E EEF1A2 PTPRR TSPAN6 PSIP1 UAP1 EEIG1 ADGRF5 CTTN STRN3 CTR9 NAB1 SURF1 GAB2 DUSP23 PRMT7 MED1 UTRN VEGFA TRIM69 GRPEL1 FOSB PTPRK EMP2 LRATD1 NCAM1 HLA-DRB1 BRIP1 SUSD6 TRERF1 NDUFS8 LMBR1 IL1A MBD2 CLSTN1 CSRP1 CP GGA2 HNMT NFRKB UBA52 PPIF YWHAH MRPL23 PPM1G BAIAP2L1 RHOD TMEM59 APBB2 WNK1 LGALS4 KALRN AREG ACTN4 ACO1 MSH2 GPRC5B GJB6 POLD2 PLAT RAD21 BMP2K SLC15A1 GPRC5C SCMH1 OGFRL1 MED17 SPON2 COX6B1 SEC62 ADIRF SMG7 HNRNPK CLSTN3 B3GNT5 HNRNPF DGKH HLA-DRA CCN2 TNFRSF21 UBQLN1 NLK KMT2D SGK1 SNX29 PALLD PROSER2 SLC44A1 MFSD2A IPO5 GEM PXDC1 DNAJC21 CCL5 MST1R AMIGO2 TSPAN15 CAB39L GAS7 ZNF184 LGALS3 ABLIM3 SNRPD1 SELENBP1 INTS10 MAOA MRPS10 ZDHHC14 RTN3 SOS1 FAM3B NFIA CLDN1 NBPF10 SREK1 TCF19 PPIB ATP2A3 NELFE CLDN3 TSPO NIBAN2 PYGB FIP1L1 TRA2B PHKB NDUFA1 NFKBIA TNFRSF1B HMGN2 YTHDC1 TLE5 RMDN3 TIMM8B NAV2 CASZ1 RGL1 FBXO32 ICAM1 PSCA GSTM4 IL1RN EMC4 CILK1 LEPROT ALDH1L1 FADD PABPN1 CHSY1 ALDH1A3 LMNB1 ENC1 EVPL C12orf75 DHRS9 CRH ARHGAP12 CYB5A PPP4R1 TMEM165 RTKN AHNAK2 C2CD5 CALD1 OAS3 MAN1C1 TECR POLG TM7SF3 VCL JOSD1 TJP2 EIF5 C6orf132 GINS2 CKAP5 MGAT4B PTPRT ZNF117 TRIB1 GLG1 OGDH EPC1 PURA PSD2 MYO5C TMPRSS4 PIK3C2A EPB41L4A H4C3 MLF2 BTBD6 DYNLL2 STOM RAD1 DNMT1 TSC22D3 CAV2 RNF157 PLCB1 C1orf21 MANBAL CAPG ERAP1 PCK1 TNNI2 SSR1 PRDX1 NSG1 ZFAND5 RALA MYLK DCTPP1 LEP ABCC3 CFD IL4R TMEM131 MLLT11 CDC42BPB SPOCD1 POGLUT3 PLEKHG3 NRXN3 PRP4K RHOB POU2F3 SERPINE1 GABRB1 BTG3 ABCC4 CDH6 RPL30 SBNO2 IGF2 BIRC2 GPR153 NSFL1C RNF141 SLC2A1 SLC35E3 ARHGAP5 KAT2B SPRY1 HMGB1 TAF6 PPP1R1B GNB1 EPHB4 MSH6 MBOAT1 SPATA13 ETV3 GBP1 DNAJB4 CEP44 AZGP1 ERI1 SERPINE2 CEP250 ATAD2 SLPI UTP14A SOWAHB TUBB2A RFC4 HYCC1 LPGAT1 NDUFB6 TSC2 GPR137B ARHGAP21 AMOTL1 BCL2L1 CMTR1 MSN SLCO3A1 CAVIN1 RPL8 PRR14L SLC7A8 TBL1X MLEC CRISP3 SPARC FOXQ1 GCNT2 PLS1 EIF2S1 CD46 SPIN1 PSMG3 H1-4 PLCG2 CLIC6 PARD6B MAN1B1 SPRR1A FUT3 UCP2 LMO7 MID1 BMP8B INHBA PUDP KLC1 DDX23 YWHAB RGS13 DDX21 TMEM186 TES MAP3K1 CYC1 SBK1 CORO2B NELFA BMF SCNN1A AIG1 GPX1 KIAA2013 DDX6 HSPA14 ICE2 TAP1 HSP90AA1 MAGEA4 MPZL2 UBAP1 PLEK2 NFIC GSTM2 PNPLA8 DSE ITGB5 FABP4 LYRM1 RNF144B PHF20 CRACR2B TCF4 GMCL1 ITGB8 STIM1 VKORC1L1 MAPRE1 BMERB1 SETBP1 HNRNPDL TMPRSS11E DDX5 UGT8 RPL13 SOCS6 KIF13A MCM4 PTPN18 NUSAP1 SOX9 EPHA4 SPTSSA TUBB6 MORF4L1 CD9 SORBS2 ILF2 EPCAM SND1 CALR RBM19 EML4 HMGA2 CLINT1 GNA11 PHF2 SPINT2 FIGNL1 ETV4 U2AF2 FAP HLA-DOA BLTP3A BRD3 MX2 FAM50A GOLM1 DEXI TMBIM1 CDC42EP3 FGD6 NRP2 GRIN2B PERP SMOX CEBPZ AP2A2 CHPT1 LMNB2 HMGB2 STC1 NARS2 ENPP2 FUT8 KIFAP3 KIAA0319L PAPOLA EIF2S2 ACTB PNN SHROOM3 NIPAL3 CANT1 KMT5B ACADSB TPM1 ASH2L GNL1 USP53 SLC3A2 ATP1A1 C11orf96 PPP1R3B ALKAL1 FGFR1 KDM5B ARNT2 EREG UGCG LAMP1 GPC3 SENP1 DUSP4 LTBP1 OGA SPCS1 UNC13B TPM3 LRP1 CCS IRAG2 CASC3 ZMYND19 LRRC8A ICE1 EPHB3 NDRG1 BRCC3 XBP1 TMC5 FURIN RAB30 ADGRF4 FASN ZC3H7A HLA-DPA1 TLE4 KRT20 ZNF609 CELF2 GANAB SET PIGR DCBLD2 GPAA1 SELENOW MCM6 SF1 CYP4F8 ISG20 CDH11 MED24 DBN1 SORT1 SHANK2 CDCP1 EIF2AK1 VSIG1 FAM217B SMURF2 KIAA0040 PPP2R2A ATF5 FAM193A NAA25 SH3BP1 CSPG4 CADPS2 FEN1 PDPN LRRN1 GRHL1 MGST3 KCNN3 TFAP2C CLEC16A RCOR1 STOML2 USP12 ERGIC1 PAICS PRRC2A RIOK1 SOWAHC YAP1 MICAL2 MTURN TPT1 SLC16A1 GAREM1 AGR3 APOL2 TSPAN12 NEFM RCAN3 PRKCA HNRNPH3 MTMR12 SLC39A7 PLCXD3 POLD4 DYNC2I2 FXYD3 CHAF1A CELSR2 NUBP1 HIRIP3 LPXN KDM1B RILPL2 LAMC2 CRIP2 PRR15 RPL14 KRT17 B4GALT1 F2R MLPH NEO1 MTSS1 ASS1 NR1D2 METTL9 ATP5F1B KLF5 HLA-DQB1 AP2B1 NCMAP IDH1 PSAT1 SLC30A2 MECOM HCFC1 ANP32A ANLN NETO2 BZW1 SLC1A6 SESTD1 SELENOP DYNC1H1 PKP1 TLN1 RGS2 GNPDA1 ACOX1 BCAP31 ONECUT2 NEMP1 RFTN1 SLC35E1 UBE2G2 STEAP1 ZBTB35 HNRNPA0 GPCPD1 ADD1 TAC1 IKZF2 RBM15B CDKN2C ACSS1 KRT5 CCN1 PHF14 PTPN1 ATP6V1B2 FMR1 UBE2R2 DNAJB11 ADAM10 SIRT1 RGS12 TMEM203 MORC4 PAK1IP1 HDAC11 ERC1 SPTBN1 NNT MFAP3L NUP98 SVBP SRRM2 TUBB GALM SLC9A2 PLTP PNRC1 TTLL7 ZFP36L2 AKR1C1 PITPNM1 DDB2 PTPRS C21orf91 FN1 GPANK1 CACNA2D1 VAMP8 IER3 PSMD14 ANXA10 UGDH HAPSTR1 ARF6 SOD2 PYCR1 PER2 SERPINH1 KIF1B SEZ6L2 WBP11 CUL5 NONO EPB41L3 SOD1 ATL2 HLA-DQA1 RALGAPA2 MAF1 THBS2 EMP1 ABCA6 SNX9 CPNE3 NEDD4L LYZ SLC39A14 TSHZ2 CTSE FAM89B CREG1 ATP10B NBEA CEBPA SCYL3 CHKA MEGF9 H2AX CTBP1 SLBP ALDH3B2 CDH2 BCAM HLA-DPB1 SCAMP3 GLO1 ARRDC1 PM20D1 GPT2 SCD AKR1B10 CXXC5 APOA2 CLMN WDR70 IMPA2 HIPK2 CDC42BPA ASAP2 ARGLU1 FAR1 RALGDS TMEM87A NCAPG2 RBBP8 TRAK1 FOXA1 NUCB2 CDC34 DAZAP1 TRAM2 CLPTM1L TNFRSF12A SEC61G PPTC7 ITGA2 HUS1 HDGFL2 ATXN2L IGFBP6 BAG6 PIM1 CLCF1 HYOU1 APOL4 CDKN2B SLC2A4RG S100A8 FADS2 SLC20A1 TRAFD1 FBXO27 FHOD1 INA APOL1 TPM4 CYP4B1 YKT6 TESC STON2 UBR5 UBE2D4 DNAJB2 MYBPC1 PLA2G2F AEN PPT1 SCAP ERP29 ELOVL5 S100A2 ALAD PEG10 EPHX3 POR METTL1 CBX3 TNFSF15 HMGA1 PBXIP1 CBX5 IMP4 MRTFB TXNDC11 SMC5 CYP4F22 MACF1 TCEA3 PDS5B TMEM116 NASP BIN1 ZNF562 ILF3 RPL35A CLSPN PARD3 IDH2 AAR2 DPM2 LIMA1 PTPRG CDH26 CD151 USP7 GSTM3 KLF12 KRT6A EI24 BCL9L FBN2 PTGFRN ACSL1 SLC38A1 RAP2A TINAGL1 DSG2 MELK SPPL2B DHX38 HSPH1 DSN1 ZNF219 DPYSL5 TBC1D14 FAM76B RPL5 FBXO34 TP53I11 SSRP1 LPP HLA-DMB KLF2 ANP32B S100A4 IGF2BP2 AKAP12 EHD1 TSPAN5 GPD1L NUMA1 MFGE8 MGLL REPIN1 TFF2 INF2 SHTN1 KIF3B ABAT RAB18 NUP210 ATP5ME DPYSL2 ESR1 PITX1 TSPAN8 COX6C SEC14L1 ANXA11 KIF5C ACTR1A KLF9 TMEM106C SDC2 DAB2 CTCF LEMD2 RPL18 STK17B ZNF217 JARID2 PCNA FAM111B TGM2 PDE8A LETM1 POU2AF2 LEO1 MGAT1 TACC2 GSTM5 ODC1 GGCT EMG1 SLFN11 CCT4 NECTIN4 PEX26 NLN ANXA6 THOC1 PDXDC1 OAS2 S100A10 RAD23A BMP7 ANTXR2 CNTRL CSDE1 OLA1 ZFR QPCT FBN1 OAS1 CALM1 POLR2E SLC1A4 LARS1 HUWE1 ZNF432 RASSF8 THBD FAM47E-STBD1 LTBP4 SDF2L1 SPATS2L LMNA DKK3 ISG15 TIPARP DECR1 RCAN1 TBX3 SHROOM1 IFI44L VPS4A EPS15L1 NBPF1 CAT CAPNS2 PPP1R18 NUP54 ZC3H7B SLC9D1 HAS3 COL2A1 NR3C1 TUBB4B CNOT2 CTSZ DYNC1I2 PER1 CYSTM1 SNTG1 SRGAP3 PLS3 TNNT3 LMAN1 SEMA3A RSL1D1 CCDC71L BRD2 IGSF21 MMP12 SLAIN2 VLDLR HLA-E THBS1 WSB2 CYFIP2 GTF2A2 RMI2 TPX2 KIAA1217 RDX CNP CEP57 HINT2 NUDCD3 PRPF4 RPL10 NIBAN1 SYPL1 SCUBE3 COL5A1 BCL9 GRN CAPN8 THRAP3 MAPKAP1 TSPAN9 FTL CIMAP3 UPP1 ZNRF2 FRMD4B ANKRD36 NFIB MAP1B SDC1 EFNA1 ADGRF1 PTGS1 TPD52 HEPACAM2 C1GALT1 RPL23 ARRDC3 CD83 EMD LGALS1 EIF3J PGK1 H2BC21 DLG5 IRAK1 CDCA2 PPP1CA A2ML1 UQCRH NCAPD3 PPP1CC SPTAN1 BUB1B USP54 ADPGK GTF3A CPAP RPN1 OXCT1 ANKRD11 SPTLC3 PTTG1 PLA2G4A SUCO EXPH5 NTN4 ITGA5 EP400 CRABP2 IL17RB CCNA2 TACC3 TSFM CD55 UNC5B TNRC6A IGFBP3 ANTXR1 CDKN2AIP BCAS1 SST IFITM10 ASAP1 FABP3 EZR PKP2 PGGHG BMP3 CXCR4 OGG1 SERINC2 OCIAD2 CENPB SACS TENT4A LIPH HELLS FBL NICOL1 GATAD2A TEX10 NREP PCGF3 WLS OTULIN DEDD2 SLC25A37 IFI30 FLAD1 COPRS AFAP1 ABHD2 SLC25A3 ELOVL2 PLP2 BMX TAF10 MSMB SEPHS2 RBM38 HDGFL3 RALBP1 UNC93B1 PIK3R5 ZMIZ2 GSTM1 SEMA3C SLIRP ERV3-1 TMEM134 RAD9A GPR157 BRIX1 REV3L GCNT1 PTN COL6A3 SAMHD1 NCAPG KRT15 ITGB1BP1 KDM2A MGAT5 SYTL2 MAP2K7 TACSTD2 PADI3 MAP4K4 ZNF615 MTCL1 MAP7 CWF19L2 MRFAP1L1 PTX3 FDPS CTPS1 SLC14A1 SERTAD2 CSNK2B NDE1 SLC22A23 KIAA0232 TMEM47 KIF1A TOX3 JAG1 PRSS3 VARS1 SLC2A6 SLC25A5 H2AZ2 PTPRF BPNT2 GNL3 MGST2 SOCS4 PER3 DDB1 PXDN EIF1 KLHL24 PPP1R11 AVIL MORC1 TCF3 APOE WFDC2 LUM AKT3 SLC44A4 NPC1 PAM MPHOSPH9 ARHGEF10 GRSF1 H2AC8 DPYSL3 PLCH2 ATP5PB ADM LCN2 ARRB1 PPFIBP2 ZNF770 BAG1 SURF6 SSX2IP ZNF91 HRH1 CD36 PPL NECAB3 MED13L ACAA1 RPL19 IGF2R GIGYF1 RPL10A MRPL15 CHP1 HNRNPD MANSC1 PRAME COL4A5 ALDOA IFI16 MT2A BMS1 OS9 PPFIA1 PSKH1 LRRCC1 VPS29 GPX2 IQGAP1 C3 FUBP1 BICD1 CD74 LYAR ECM1 SEC11C EHF ENTPD3 PCBD1 BCL2 FGFR3 MDC1 OSBPL8 UVSSA PGP TMEM223 DOCK5 NUP153 CEACAM5 ARHGAP26 CAV1 PRPF40B ACO2 ESYT2 NNAT PKM CX3CL1 SREBF2 ADAM19 TMOD3 ANXA1 N4BP2 ID4 ANXA2 SLC25A25 SVIL ATL3 FGFBP1 CUEDC1 SLC38A2 CARHSP1 DHRS2 ANKRD36C MEA1 CAP1 YOD1 BTBD16 GLUL MCUB C5orf22 CEP192 XPO6 ANXA3 HSPA6 KIF5B GSR TUBA1B NDUFAF8 PTPRJ IPO8 PCNX4 LYPD3 FANCI TMEM14C DNMT3A TMEM97 HLA-DRB5 HMGCS1 FAT3 MTHFD1 COA8 AMOT HSPA4L SPATS2 RFC2 HSPA1A BTG2 NSD2 TUBB2B COX4I1 ANXA5 OVOL1 FBLN1 SGMS2 DUT SMC6 MCL1 PLAU NCKAP1 FBLIM1 TFPI TXNRD1 MCM7 FRYL WDR1 RAN TCOF1 EEF1D EXOC6B UPK3A DHODH RABL6 DNAJA1 CA4 FUBP3 NUP62 GALNT6 NQO1 DUSP6 KIAA1549L PSMC3 NFIL3 CIRBP SEC61B MYO5A RBM25 POLA1 EPS8L1 RGL2 RSU1 ST14 LAGE3 ARPC2 ADGRA3 FCRLB STRBP GABRE DNAJB9 NRCAM NEB REXO2 CLIC4 MIDN ZNF711 RNF24 HOXB9 CDS2 RPL31 FKBP4 RBM17 ALKBH5 ITGA3 IRS2 PIK3IP1 ARL4A TSLIG3B MED29 RRN3 RALB EFHD2 PHLDA2 SPRING1 PPP2CB POLE3 BMI1 TBC1D16 MCM5 TNRC18 IFITM3 PTPRM TUT4 TBX1 ACSM3 OLIG1 MAEA TP63 KCNJ15 POLR2L SLC2A3 RARRES1 NOL10 MYADM MARCKS PRKDC MYO19 ACTN1 IPO7 ZNF704 PACS2 NPTXR RNF19A NKRF RBFOX1 MYO1B CEP170B LDHB SLC6A8 PDK4 UGT2B15 PUF60 CD99 CMTM4 RIMKLB LRP10 LAMA3 ARL14 GSPT1 RBM10 CDK4 MPRIP SMPD4 ETS1 MTCL2 TMED8 RNASEH2C HSPA2 PHTF1 PAPSS2 SFRP1 PMM1 SUDS3 GUSB SCARB2 MARCKSL1 SLC39A1 TMX4 EPB41 RAB8A CSNK1E BUB3 KNTC1 IDUA CDK2 ELOVL7 PRC1 PRRC2B CAD NOTCH1 ATM KCTD11 RANBP9 CDK1 APMAP SERP1 HBB PSMB9 TMSB10 RHBDL2 HDGF RAB11FIP1 AMOTL2 SIGMAR1 TMEM154 ATP11B RASSF6 CNOT7 COMMD4 COL6A1 SH2B1 RPLP0 LDHA KRT13 ARAP1 DLGAP4 ASRGL1 NDUFV1 MAP7D1 ELK4 PRSS8 EFNB2 KCNK5 CCDC14 GOLM2 FGFR1OP2 TMA7 COMT COL16A1 IL13RA1 NUF2 COLGALT1 ACVR1B MBOAT2 RAC1 VIM RPL15 PRKCI DSC2 GTF3C4 ORAI2 TASOR AGR2 CABIN1 CACYBP KRT19 ASPM SLC39A5 COL12A1 CDC42EP2 SLITRK6 SLFN13 SCEL MAZ TTC7B DLAT KLHL5 RAF1 C1orf115 WWTR1 DNAJB1 GIT1 SEL1L TGFBR2 GADD45G FNDC4 RPL27 DNAH14 BHLHE40 GOLPH3 CASP14 RNASET2 TMEM123 RREB1 SURF4 ZNF232 HMGCS2 PHLDA1 CXCL8 LTBP3 CHEK1 CTBP2 DIAPH2 ZNF106 SPRED1 PRLR RBP1 UPK2 MYO5B GSN UCK2 IGFL1 SGTA ARHGEF11 MRPL52 TOP2B EZH2 PROM1 SQSTM1 CCND3 SELENON SEC16A RPL6 DSP SLC75A1 KNL1 GON4L UQCRQ ENDOD1 TM4SF1 EHD4 RPL3 CYTH1 FLNA IGFBP7 CAPN2 EPB41L1 AKAP13 OTUB2 PIP4K2C ACTG1 HIP1 JMY IGFBP4 APTX PHF6 THUMPD1 MYO10 TMEM18 RASD1 ILRUN ABL1 MRPS21 NT5C2 PDIA4 RNASEH2A MCM2 CD2AP EIF5A MPC2 CDV3 NBL1 TJP1 TCEAL9 TUBA1A SOX2 ALDH3A1 APLP2 GBP2 MLLT1 ZFP91 POLD3 NCOA2 SCCPDH FBXO5 F3 UPF1 DTL SUPT16H SNCG HAUS5 H3-3B CDKN1B ZNF750 MKI67 HILPDA GPR15LG H6PD CYFIP1 TMEM14B CTNNAL1 SERPINB2 CPM COL4A2 RCC2 GAK LAMP2 TMTC3 TXNIP PHLDB1 PHLDA3 CDCA5 RHOU
